Source: Rummagene, which extracts columns of genes from supplementary tables. Genes are given as human symbols even where the study used another organism, and not in the table's order.

Genes (603): AAGAB, ABCC10, ABI1, ABI2, ABL2, ABLIM3, ACAD8, ACHE, ACTR3B, ADGRE5, ADNP, ADRM1, AHRR, AIRIM, AKT2, ALKBH2, ALKBH3, AMIGO2, ANKRD10, ANKRD11, ANKRD13B, ANKRD13C, ANLN, AP5Z1, APEX2, APTX, ARFIP2, ARFRP1, ARHGEF11, ARHGEF17, ARHGEF39, ARL14EP, ARMC7, ARMC8, ARSJ, ASAH2B, ASAP2, ASCC3, ATOH8, ATP2A2, ATRX, ATXN1, ATXN2, ATXN2L, AUP1, AURKA, AURKB, B4GALNT1, B4GALNT4, BAHCC1, BAIAP2, BCL2L11, BCL2L13, BCOR, BCORL1, BIN3, BNIP2, BOD1L1, BORA, BRD2, BRD8, BTBD10, C10orf88, C2CD5, CABYR, CACTIN, CALM2, CANT1, CAPRIN2, CARS1, CASP8, CCDC14, CCDC82, CCP110, CD44, CD46, CD55, CDC25B, CDCA3, CDK10, CDK12, CDK17, CDK2, CELF1, CEP55, CEP57L1, CERT1, CES2, CHEK1, CLASP1, CLASP2, CLINT1, CLK2, CLK3, CLUH, CNOT2, CNTROB, COASY, COL7A1, CPNE1, CRACR2B, CREBZF, CRTC2, CSF1, CSNK1A1, CSNK1G1, CSPP1, CTDP1, CUEDC1, CUX1, CYTH2, DCAF1, DCLRE1C, DDX5, DEAF1, DENND3, DENND4B, DFFA, DGKD, DHX30, DHX35, DHX57, DIS3, DNAAF5, DNAJB2, DNAJB6, DOCK1, DOT1L, DPF1, DPH7, DPP9, DSN1, DTNBP1, DYNLL1, ECHDC1, ECI1, EGLN1, EIF1AD, EIF4A2, EIF4E2, ELF2, ELFN1, ELOVL2, EMSY, ENC1, ENKD1, ENTPD6, ENTR1, EPHA2, EPS15L1, ERRFI1, EXOSC9, EZH2, FAAP24, FAM111A, FAM120B, FAM135A, FAM13B, FAM222B, FASN, FBRS, FBXL12, FGFR1OP2, FHL2, FIGNL1, FIP1L1, FLOT1, FOXN2, FRMD8, FXR1, GAS2L3, GBA2, GIGYF2, GINS1, GLCE, GNPDA2, GPATCH2, GPBP1, GPBP1L1, GRAMD1A, GRK5, GTF2IRD1, GZF1, HAPSTR1, HARS2, HDAC10, HDAC7, HINFP, HIPK3, HM13, HMG20B, HMGXB4, HNRNPC, HNRNPL, HPS4, HROB, HUS1, IDH3G, IFRD2, IMPA1, INF2, INPP5A, INPP5E, INPPL1, IP6K2, IQCB1, IQCC, IQSEC1, IRX3, ISYNA1, ITPRID2, IVNS1ABP, KANSL3, KAT2A, KCTD10, KCTD15, KCTD9, KHDC4, KIAA1191, KIF13A, KIF16B, KIF23, KIF3A, KIFC1, KLC1, KLHDC10, KLHL12, KLHL5, KNL1, KRABD4, LBR, LGALS8, LIN9, LMCD1, LRRC42, LRRFIP1, MACF1, MAN2C1, MAP3K10, MAP3K14, MAP3K20, MAPK1IP1L, MAPK8, MARCHF7, MARK3, MBD1, MBIP, MBNL2, MCTP1, MED6, MEF2D, MEIS2, MELK, METTL23, METTL2A, METTL2B, METTL8, MGAT4B, MGME1, MICAL1, MICAL3, MINK1, MIS12, MLLT10, MLPH, MLST8, MLX, MNMIP1, MOK, MORF4L2, MOSPD1, MPHOSPH9, MRGBP, MROH1, MRPL4, MRPL52, MRTFB, MSANTD2, MTCL1, MTNAP1, MUS81, MUTYH, MYBL1, MYNN, MYO19, MYO1B, NAA60, NABP1, NADK, NAP1L4, NAT9, NAV2, NAXD, NBN, NBPF1, NBPF9, NCAPH, NCOA1, NCOR2, NDST1, NEK6, NEXN, NFAT5, NGLY1, NIBAN2, NINL, NLRX1, NME6, NOM1, NOP16, NRG1, NT5C2, NT5C3A, NUP54, NUP58, ODF2L, OPLAH, ORC1, ORC5, OXR1, PACRGL, PAK4, PAPOLA, PARD3, PARP6, PARP8, PATL1, PAXX, PBX4, PCBP2, PCED1A, PCF11, PCNX3, PCNX4, PDHX, PGGHG, PHACTR4, PHF12, PHF14, PHF6, PHKG2, PHLDB1, PICALM, PIMREG, PKD1, PKN3, PLEC, PLEKHG2, PLEKHG5, PLSCR1, PLXNA3, PML, PNISR, PNKP, POC5, POFUT4, POLDIP3, POLL, POLM, POLR1G, POLR3A, POLR3C, POM121, PPHLN1, PPIL3, PPP1R12A, PPP1R35, PPP4C, PPP6C, PPP6R1, PRDM16, PRKAR2A, PRMT2, PROSER3, PRPF40A, PRPF40B, PRPF6, PRR14, PRRC2A, PRRC2B, PRRC2C, PSMD6, PSPC1, PTBP2, PTK2, PTPN3, PTPRH, PUF60, PUM2, PVR, PXK, PXN, QKI, RABGGTB, RABL6, RAD54L, RAF1, RBM23, RBM26, RBM39, RBM42, RECQL5, RELT, REXO1, RGS12, RGS17, RIC8A, RIN1, RMND5B, RNF111, RNF121, RNF214, RNF215, RNF220, RNF38, RPAIN, RPL24, RPL26L1, RPL28, RPRD2, RPS24, RPS6KC1, RSRC2, RSRP1, RTKN, RTN4, RUBCN, RUNX2, SAMD4B, SAP30BP, SAT1, SAXO6, SCAF1, SCYL1, SDCCAG8, SEC14L1, SEC22C, SEC31A, SENP5, SETD4, SETD5, SF1, SH2D4A, SIM2, SIRAL1, SIRT7, SLC12A7, SLC12A9, SLC29A2, SLC30A5, SLC4A2, SLC6A6, SLCO4A1, SLMAP, SMAD5, SMG9, SMPD4, SNAPC5, SNRK, SNUPN, SNX5, SOCS7, SON, SORBS3, SP100, SPAG9, SPDL1, SPECC1, SPG7, SPPL3, SREBF1, SREK1, SRGAP2, SRP19, SRRM1, SRSF11, SRSF2, SRSF6, STAT2, STEAP3, STK16, STRADA, STRN3, STRN4, STX1A, STX2, STXBP5, SUCO, SUGP2, SYMPK, SYNRG, SZRD1, TACC2, TAF1C, TAF1D, TAOK2, TASOR, TASOR2, TBC1D9B, TBX1, TCERG1, TCF19, TCF7L2, TCIRG1, TEX30, TFAM, TFDP1, TFR2, TGFBR2, THAP7, THOC5, THUMPD1, THUMPD3, TIA1, TIAL1, TLE1, TLK2, TM9SF4, TMEM263, TMEM39B, TMEM87A, TMUB2, TNFAIP2, TNFRSF1A, TNIP2, TNRC18, TNRC6A, TNRC6C, TOMM70, TPRA1, TRA2A, TRAF3, TRAIP, TRAPPC14, TRIM27, TRIM41, TRIM5, TRIO, TRIP10, TRMT112, TRMT2A, TRPT1, TSEN54, TSSC4, TUFT1, TUG1, TUT7, TYRO3, UPP1, UQCC1, URI1, USF2, VAMP3, VCF1, VDAC2, VEZT, VHL, VPS26C, WAC, WDR62, WIPI2, WRAP73, WSB1, WT1, WWP2, XRRA1, YAP1, YDJC, YKT6, YY1AP1, ZC3H18, ZCCHC10, ZCCHC2, ZDHHC7, ZFYVE28, ZKSCAN5, ZMYM1, ZMYM2, ZMYND8, ZNF12, ZNF195, ZNF207, ZNF211, ZNF215, ZNF227, ZNF263, ZNF268, ZNF317, ZNF329, ZNF384, ZNF43, ZNF446, ZNF449, ZNF451, ZNF512, ZNF568, ZNF584, ZNF641, ZNF655, ZNF747, ZNG1E, ZXDC, ZZZ3
Column: 13046_2026_3795_MOESM2_ESM.xlsx-Foglio1-Additional_file_2_list_of_the_623_genes_regulated_at_splicing_level_by_PdB_ThA_and_Indisulam

Paper: PMC13660249
